Source: Rummagene, which extracts columns of genes from supplementary tables. Genes are given as human symbols even where the study used another organism, and not in the table's order.

Genes (16): COL1A1, TGFBI, MARCKSL1, FN1, ACSL5, PKM, LY6E, COL5A1, SEMA3C, GPRC5A, TMPRSS4, COL1A2, CAPN10, IFI30, LGALS4, DPYSL3
Column: 41598_2017_Article_3354.nxml--Symbol
Caption: top ten most differentially spliced probe-sets (both skipped and included) are shown in Table **3**  Top differentially spliced protein-coding genes between PDAC and normal pancreasIFI30LGALS4TGFBIDPYSL3PKM2LY6EGPRC5AFN1ACSL5SEMA3CCOL1A1COL1A2CAPN10TMPRSS4COL5A1MARCKSL1

Genes (121): CAST, GAL3ST4, SLCO4A1, SYNE2, PFKP, C1QC, PDLIM5, TPM2, RALY, IMPDH1, OGDH, OSBPL5, PPP4C, MTDH, DYRK2, AFF4, PFDN1, MAP4K4, GIPC1, SULF2, IFNAR2, ARRB2, FNBP1, ANXA6, NFATC2IP, VRK3, MYD88, PRKAR2A, FAM114A1, CDC42, SERGEF, DEDD2, TNIP1, ZNF341, ATXN2, MGLL, ARHGEF1, HSPH1, APLP2, TRPM2, RAN, VCAN, MFSD12, EVL, RUNX1, MACROH2A1, NIN, R3HDM2, TSPAN15, CAPRIN2, CCND3, CLSTN1, STK39, COL16A1, MAGED2, CALD1, SYTL2, LRP8, THEMIS2, CDKN3, TTYH1, ARHGAP5, RENBP, MYH11, MLX, COL5A1, CBLB, WARS1, TRIM37, ADAM15, LDLRAD4, TGFBR2, FMNL1, CAMK2G, STAT1, SPOCD1, PTK2B, PRMT5, ITGB1BP1, SHC1, EMP3, LRRC20, MMP28, IRAG1, PLSCR1, MFAP2, EFHD2, LTBP1, MCMBP, CLTB, TARBP2, MPZL1, LTBP4, PFKFB3, FN1, ARHGAP9, ZDHHC7, DBN1, EPHB4, KBTBD2, ITGB4, TCF3, SPIN1, U2AF2, YAP1, MAP7D1, TMEM59, PIP5K1C, BTBD10, PKM, BAX, SYNJ2, PPP1CA, ABLIM3, MXRA8, BCAS1, WASHC5, MAPK14, EPB41L3, APH1A, BID
Column: 41598_2017_3354_MOESM7_ESM.xls-7A-Unnamed_1
Caption: PDAC cohort were also found to have skipped exons across different tissues4 (Supplementary Table **S6**)  Supplementary Table S6

Genes (1339): KDSR, FCMR, ARHGAP9, GRHL1, SMURF1, CPZ, ARPC2, RTKN2, TIAL1, RHOA, AGMO, MAGED2, SIGLEC10, SLC17A5, DTL, MAP3K8, AP3M1, ZC3H12A, TDP1, SCAMP2, INF2, GMFB, CUL4A, SERPINB5, STRA6, VASH2, ZNF23, B2M, PTGFRN, PLXNA3, TTL, NAAA, CPPED1, ARHGAP15, PIEZO1, SLC38A6, SLAMF7, SERINC2, NR2F2, TRIO, TNFRSF11A, MTDH, TG, C2, ZBP1, CD58, LAP3, GNA13, PTPRJ, HSDL1, SLC16A3, NCKAP1L, PRELP, CD8A, UMAD1, PDPN, CCNA2, MX1, AMFR, PEDS1, CAPG, DAGLB, TBC1D2, CD28, ADAM19, PLOD2, VPS36, PRKAR2A, C3AR1, COPA, TMC8, CCSER2, MLKL, LEMD3, DIAPH2, MAGOHB, CTHRC1, ASAH1, IL1R2, CBFB, ATP6AP1, LYZ, CCR7, MALL, PTPN18, FAM20B, RXYLT1, FAM110A, PAPPA, NUAK1, LAYN, MYD88, MYOF, PHIP, STS, CD27, SKI, VEGFC, CLMP, BCAS1, WDR12, LCK, FEM1C, CELSR1, UBQLN2, HPSE, OTULIN, PSMF1, ADGRG6, KIAA0930, ZNF513, FHL2, GIPC1, CCDC68, IFNAR2, DOCK2, SLC43A3, RAI14, TSC22D2, SPINT1, CDC25B, SPAG5, ITGB2, HK2, MMP9, LST1, PRDM4, MYO9A, TRPM2, WDR77, IGFBP3, SCAF8, TES, LRCH1, CASP7, ATAD2, LY9, DOCK9, ZYX, RAB8A, SEC23A, PRR15, MRPL17, NCLN, EZH2, PYGB, HNRNPAB, PCDH1, IER5, DDHD1, TLK1, MMS22L, LIPG, ECM1, CCDC71L, ILRUN, TAFA5, FERMT1, CMTM3, RASSF2, TMEM59, SEMA4A, TPRKB, SLC25A39, CNP, IARS2, UBE2D1, COMP, DOP1B, TERF2, LAMB1, RAC2, SLC75A1, UNC93B1, BTG3, MFSD12, PPM1G, KIF13B, TOP6BL, IMMT, ITGB1BP1, PSMD2, COL12A1, CHSY1, CRKL, AP1S3, ITGB4, MYADM, HVCN1, ABCA1, PLIN3, EPS8, RAB8B, UBE2I, CELF2, MAPRE2, ADAMTS2, BACE1, DDX21, HIP1, CLINT1, FAT1, ERBB2, OXCT1, C2CD5, SLC7A5, FAABTP, KPNA1, MRPL42, TGFB1I1, XDH, SH3PXD2A, RENBP, DDB1, VILL, PLAC8, RBM12, RTCB, NLRC5, RARRES1, DR1, LGR5, TK1, FAM120A, ATP4A, BAX, SACK1D, PRRG4, MEAK7, KNTC1, GALC, DUSP6, DDX39A, APOBEC3G, DSN1, MPC2, GTPBP1, TPX2, SEPTIN6, CPXM1, DDX1, ACTG2, SLC2A14, SREBF1, HACE1, LIPA, ATP6V1F, SLC30A4, ADAM12, NME1, GJB2, DACT1, APBB1IP, WEE1, ZMAT3, SPOCK2, TEX11, PSMB8, KLC1, KBTBD2, KPNB1, CD83, CNN3, SEPTIN9, COL15A1, C5AR1, MYO18A, TYW1, OAS2, HCK, CR1, LAIR1, EDIL3, RNF145, PML, ANKFY1, ZNF12, BID, EXPH5, CD180, ITGB1, PSENEN, SUN1, TAP1, EHMT1, CLDN11, TESK2, SULF2, RAD18, SGCD, ATP6AP2, TMPRSS3, VASP, AKT1, DENND1A, EPSTI1, SDR16C5, BUB1, MDFI, HLA-DRA, AXL, PANK2, BAIAP2, PLA2G7, PPP2R5E, SCYL1, MUC13, STAM, PFKFB3, MCM6, GPAT4, ELP5, GNAI2, MED14, UGCG, CAMK2D, RUNX1, CTNNAL1, SLC2A5, HP1BP3, CD2, OSBPL7, PKM, AKNA, NRP2, SAP130, JAML, DEDD2, CKAP4, ADAM15, TXNDC9, SLC16A1, SEMA6B, PPP2R3C, LNPK, CTSS, ZG16B, PERP, ASAP2, SKA3, MTMR11, MTMR10, TRIP6, RIGI, CAB39, AUP1, LY6E, CTTNBP2NL, ITGA3, ACER3, ARPC4, CELF1, PHLDA3, HJURP, AURKB, FMNL3, ARFGEF1, MACROH2A1, ITGA4, CORO2A, B3GNT3, ADAM22, PER1, RAB5IF, BMAL2, HSD11B1, FOXF2, TPRG1, PFN1, CCNB2, STK38, WDR70, NFAT5, ACSL5, SLCO4A1, PLCD3, CSK, ITGB7, SRD5A1, NUDT1, EMP3, PTGER2, IFI6, ITGA5, STYK1, CD38, REXO1, DVL3, PTPRA, PCDH18, FEM1B, GBP5, STAT1, KRT16, ENTREP3, IGFBP5, NFE2L2, PLXDC1, SEMA3A, STK17B, TP53RK, HMGXB4, MAP4K5, MFSD2A, UBE3A, EPB41L3, MTMR2, NR1I2, SERPINH1, SDC1, DRAP1, BUB3, TTC39B, SLC20A1, TNFSF11, INPP5K, SDCBP, SEC24D, HOPX, RAB23, SEPTIN11, RGS10, SOCS3, DCHS1, TMEM176B, HCST, FZD1, FNBP1, ZFAND6, DBN1, TRPV2, FAM114A1, MN1, UBE2J1, CBLB, MAP1A, SLC35F5, CCL19, DDX49, DTX3L, C1QC, PYGL, ADAM28, COL1A2, SRSF4, TFPT, MET, CRIP2, IMPDH1, LPCAT4, AGPAT1, CALD1, PI4K2A, SH3BP1, GPT2, PLAUR, TMEM154, NLGN4X, CXCL5, STX16, TGFBR1, LAMB3, CPNE8, EMILIN1, OCIAD2, ADH5, EXOC5, PUF60, BAK1, SLC9B2, TARBP2, CDH6, ZEB2, KCTD7, CPSF2, PPARD, MYO5A, PLEKHG2, IRF4, PTF1A, IDH3G, IL12RB1, CXCL16, DYRK2, ACTR3, HEBP2, HSPH1, PLIN2, OTUD5, PLA2R1, TM7SF3, MED28, MDK, TM6SF2, THBS2, IL1RN, SIRPG, ABLIM3, CAMK2N1, PEX1, SPOPL, LMNA, ABI3, TSPAN15, LYST, ADGRA2, CUEDC1, LRRC32, PTPN9, STAMBPL1, HGS, PSME4, UBE2C, MCM2, TOMM34, CEP120, PLAU, GSN, VAC14, KDM6A, RUMY4, DHX16, ABR, SLC39A1, ITGAM, KPNA4, GATA1, PLSCR1, TMEM248, CD48, SYNJ1, AP1S2, MRPS5, QTRT2, GNB4, MEX3C, RHBDF1, TSC22D3, HPS4, BAIAP2L2, EGLN3, SREK1IP1, SHC1, VCF1, DEPDC1B, CAPN5, PM20D1, CAPN1, ANXA2, CTSO, CLIC3, LMNB1, NUTF2, RAN, ADGRE2, TMEM119, ETS1, MBOAT2, DPYSL3, TCF4, GAS7, CDHR2, IRF9, ALG3, PIP4P1, THUMPD1, CERS2, NTM, DHCR7, NID2, CORO1A, ARF6, KIF13A, COL7A1, TET2, WNT5A, ASB13, CIT, CMTM7, CNRIP1, SNIP1, CST2, SEC24C, TLE3, FAM168A, POGLUT2, MPV17L2, TNFRSF11B, STK26, UBE2Q2, GPR68, SORBS3, TTYH1, VRK3, PTHLH, ARHGAP5, GPKOW, PIK3R5, OSBPL5, MELK, LOXL2, SLBP, VAT1, ITPR3, HDGFL3, TRIB2, APOBEC3D, GPR176, ADGRF1, NOD2, LHFPL2, DCAKD, PSMA7, GABRP, HERC4, CD81, E2F7, EDNRA, PRRC2A, TMEM200A, DOCK1, GPRC5A, ADCY7, TCERG1, PIK3C2B, PHACTR2, SLC36A1, STRN3, FOXM1, PABIR2, TAGAP, PLXND1, TMC5, CDC42, TNFRSF21, ABCC4, UBE2L6, CSF1R, GALNT10, CAPN10, FUOM, STK39, SNX8, LRP1, COL17A1, LAMA4, APOL4, BMI1, USP39, MYH11, TCF3, OGDH, TRIM27, H1-3, CD3E, DCUN1D3, PCGF3, TGFBI, AGO3, CSTB, UNC5B, ZDHHC7, FANCA, YWHAG, KNL1, GET4, CKAP2L, MKI67, GPR35, NHS, PACC1, TRIM15, ARHGAP30, GINS1, BARD1, MOXD1, GSK3A, ZFC3H1, FBN2, GET3, GFPT2, SNX10, PI3, IRS1, SKAP2, MYB, ROCK2, MDFIC, MACF1, CAMK2G, BASP1, RORA, CDK19, MFSD11, SEMA7A, IQGAP1, APOL6, EXT1, XPO5, SCEL, TMEM44, NIN, FMNL1, WASHC5, POGK, EIPR1, NRAS, SYNC, NUF2, SMG5, CDK13, MGAT2, IFI30, CAND1, NINJ2, ATP10A, PRMT5, SH3KBP1, RASA2, TRIM21, STX10, ACAP2, PAQR8, DAPP1, TGM2, VAMP3, BCAR3, HTT, NF1, NME4, PLXDC2, SLC25A24, MAPK14, MRGPRF, PHLDA1, IFT80, ROR2, SLA, CDS1, FEZ2, RGS3, STK10, SEC23IP, CHN1, HDAC6, MYLK, CA9, ANXA6, TRAPPC10, OSBPL10, PPP2R5D, GORASP1, TMEM156, NAV1, F3, IGSF6, TRIM33, CNOT11, SPOCD1, ECT2, CDKN2B, CDCA7, ARL4A, COL1A1, FLNA, RFTN1, PPP2R2A, LAMA3, ANKRD13C, SLC12A6, MXRA8, ZNF800, DESI2, PPP1CA, RPS6KA4, HMGN4, KLF12, BSG, SLC4A11, BST2, DNM2, GREM1, PITPNM1, AIF1, RTL8A, RIC1, SERPINE2, RALY, TGIF1, PPP6R1, CCND3, PHLDA2, MAOB, SH3BGRL3, ELF4, CSGALNACT2, CIMAP1B, GPD2, CD96, SPART, STOM, ADA, GOLPH3, NOD1, SPOCK1, OSMR, P2RX1, SULF1, RBFOX2, GMIP, ZDHHC9, GALNT5, PTPN6, KLF5, CCN4, KAT6A, KRT71, NES, DSG1, NUSAP1, CEBPG, CPEB2, FCGR2B, MFAP2, P3H1, ZNF341, SRGN, RARG, PTPRR, TMIGD3, MICALL2, LTBP2, NCAPG, CD68, MTCH1, MARCKSL1, TSPAN3, NBN, TYROBP, EPHB4, CDH11, ITGB3, TPP1, ITGA11, ROBO1, NOSIP, TNPO2, MMP19, PDE10A, CHST14, GALNS, COPE, POLD1, NSD3, MGAT3, PPP3CA, UQCC1, CGN, NABP1, CYP2S1, CD47, PPP1R16B, MCM4, MAT2B, KLF7, WTAP, TWSG1, CAMK4, PCSK7, DNAJC5, ITGAV, PPP1R3B, PRXL2B, SPN, RNF24, COL2A1, CHST11, TOP1, HOXB2, CCNB1, F2R, ARL13B, IL21R, HLA-DOA, DTNBP1, VAV3, PCGF1, EIF2B2, LMCD1, MMP11, VDR, EFNA5, SAMSN1, TDG, PODN, THBS1, IDI1, RUNX2, PARVA, CSF2RB, SLC44A4, NEK2, BCL10, RETREG2, AMPD3, LPIN2, SEMA3C, ADAM8, INHBA, FBRS, UBAC2, LAMB2, FN1, STMN1, COL6A2, MAP3K4, COL5A3, UNC119, BHLHE41, HAPLN3, ZNF304, EAF1, PFDN1, KLK6, B3GALNT1, AQR, TDO2, MBNL3, NXPE3, E2F4, ANOS1, LRP8, GSS, AREG, LTBP1, PNMA1, BTBD10, ATXN2, TMEM255A, USP12, POSTN, LOXL1, NUP214, ETHE1, GPHA2, MYCBP2, SLK, SLC25A13, SEPTIN3, SLC24A3, DMD, UQCR11, CIZ1, YAP1, EMB, SPRED1, COL14A1, STK38L, TSPAN1, ANKRD11, AIM2, SPIN1, TNFSF15, AKR1B1, SLC17A9, UBAP2L, RASAL3, ERCC6, JPT1, CEBPD, LRRC8A, HNRNPF, CEP97, ANGPT2, RAB22A, PDLIM5, LDLRAD4, OSBPL3, FBXW2, CDKN3, OPN3, CENPF, IDH3B, SGO2, IGFL2, NCAPH, TPM2, TBXAS1, PROS1, DOLPP1, MEX3B, IQGAP3, PTGIS, NELL2, SLC7A7, OASL, SLFN11, ABTB2, IRAG1, CENPM, ARPC5, MCMBP, SUPT16H, SERGEF, SLC38A1, RHBDL2, LAT, MAP3K7, KLF16, WARS1, SYNJ2, GRB2, SERPINE1, LGALS3BP, HDGF, SYNE2, SSH1, TNC, COL5A1, SLC24A4, CDCA2, ZNF101, PTPRG, LGALS4, NIPA2, CALM3, NOTCH3, MYBL2, TRAPPC8, VCAN, AURKA, INTS11, RHOG, PTPN12, SLC35B3, WDR46, MMP1, SRSF1, MUC4, ZNF217, KIF14, PARP12, SYTL2, CHFR, C1QTNF5, C1QTNF3, DACT3, SLC25A46, MRPL19, CSMD2, USP7, MED15, PDK1, U2AF2, PLXNC1, RIN3, ENOX2, RELL1, ST6GAL1, QKI, GLI2, TFE3, MGLL, MISP, ZNF638, DMXL2, SEMA4B, KCNAB2, PTGS1, TNFRSF10A, YTHDF1, CDCA5, COL6A3, TXNRD1, PIP5K1C, FYB1, DGKH, SGPL1, KCTD5, LYN, BBS2, FIBP, RAD1, PTMS, TRIM29, PLCB3, STARD5, ESYT2, RFX3, TPBG, ZNF7, EPS8L3, PRSS22, PSTPIP2, SLC2A1, MICOS10, PRELID3B, TMEM171, LPAR1, MALT1, SRPK1, RACGAP1, RAB4B, TTYH3, COL3A1, GSG1L, DUSP5, TNS4, ZNF597, SLC37A1, PGM2L1, KIF23, RASA1, UBASH3B, PIM2, IL15RA, NFATC2IP, PEPD, OSBPL8, FTSJ1, PEX14, TNFSF13, SPOP, KIAA1217, ARF4, ATOSB, ADAMTS6, CIART, CNNM4, SELENOM, ALS2, ATP6V1B2, STEAP2, DNASE2, GNG10, DOCK10, TRAM1, HLA-DMA, CEACAM5, USP6NL, IL4I1, HOXB6, TRIM37, CTSB, TGFBR2, SMARCA1, FXYD3, INIP, LRRC20, TAGLN, SFXN3, ARHGEF1, DCK, LAMC2, FADD, PCSK6, APH1A, EIF6, AMIGO2, SDCBP2, KDELR3, RAB5C, G6PD, ABCC3, FCGR3A, OAS3, INPP5D, TMCC3, MAP7D1, PARP3, NT5DC2, ENDOD1, COL16A1, CD55, CLTB, ERF, SLC9A9, HPN, PFKP, MIEN1, DNASE1L1, TM6SF1, PCDH7, REST, DCTPP1, FAR2, IL10, RPS6KA2, CYB5R4, SHCBP1, FBXL5, FERMT2, OLFML2B, ATL3, CAST, TNIP1, WDFY1, RDH10, FAM168B, SRI, COL5A2, CTDSPL, UBA6, TGFB1, GNS, ABCA3, CAPRIN2, TRIR, CRABP2, RAB11A, PPIL4, PIP4K2A, NFKBIB, OSTM1, PARN, BIRC5, EFHD2, ANLN, HK1, JUP, CD1C, TWF2, MINDY3, MRPS16, SH2B3, PLEC, GAL3ST4, KIFBP, SLFN5, PTK6, TRIM25, KPNA3, CD109, PCNX1, C1QB, CKAP2, MARVELD1, CYB5R2, CEMIP, GNA15, SGIP1, LY75, PTPRE, KCNN4, IDO1, ARRB2, DKK3, SEC14L2, R3HDM2, PARVG, KIF18A, EVL, WWC3, BTBD9, TGOLN2, POU2AF1, TMBIM1, ACOT1, DOCK5, DNMT1, CDH3, TNIP2, LTBP4, TMPRSS4, PSMA1, SBNO2, MAST2, SPG11, ACOT7, HSPG2, GLA, RNF149, APLP2, PSD3, CLSTN1, CAPRIN1, PON2, RUSC1, SLC9A2, STRN, LAMTOR5, WIPF1, UACA, HNRNPL, B4GALT2, IPPK, RAB6A, CDK2AP1, YEATS2, ADGRE5, BTN3A1, COL11A1, COPZ2, MCM5, SELENOT, EFNB2, HEPH, PLPP2, TIAM2, MLX, CD6, NETO2, ST8SIA4, HOMER3, STIL, AFF4, TRIM14, HERC6, CFAP97, GBP2, CTSD, MPZL1, SNRPD3, SCHIP1, CTNND1, IL10RA, ATP1B3, RCOR1, RNF135, ZDHHC20, TMT1B, CAPNS1, MICAL2, PPP4C, PIGO, NELFCD, TRAPPC5, THEMIS2, ATP8B2, HNRNPLL, FGR, USP32, PTK2B, KRT19, CDCP1, COL6A1, PTPN14, S100P, EIF4ENIF1
Column: 41598_2017_3354_MOESM3_ESM.xls-2A-Unnamed_13; 41598_2017_3354_MOESM3_ESM.xls-2B-Unnamed_1; 41598_2017_3354_MOESM3_ESM.xls-2C-all_genes_1354
Caption: in total, 2,816 differentially spliced probe-sets, representing 1,354 protein-coding genes, were identified (Supplementary Table **S2A**)  Supplementary Table S2

Genes (1344): CA9, FADD, CD27, HACE1, SKA3, CLINT1, TRIP6, FLNA, ANXA2, MKI67, IFT80, TAGLN, CBFB, TRIM37, BTN3A1, DNAJC5, VASH2, MYO18A, IRF9, NFATC2IP, COL5A3, STX16, RPS6KA4, OSBPL8, FHL2, PCNX1, ANKRD13C, HOMER3, DENND1A, DCHS1, NCAPG, SH3BP1, FCGR3A, NUF2, SEC24C, FOXM1, SLC9B2, SACK1D, SORBS3, RGS3, OAS3, NT5DC2, MICOS10, EXT1, CDCA7, SREK1IP1, TEX11, NOD2, SH2B3, APH1A, POGLUT2, HLA-DOA, TNFRSF10A, TWSG1, FAM168A, VAC14, ENDOD1, PLAC8, TXNRD1, CRKL, PLXDC2, CD1C, INHBA, IL10, EPSTI1, CTSB, IQGAP1, WIPF1, VILL, CAMK2G, SYNE2, CTDSPL, ITGB1BP1, NFAT5, GPR35, TPM2, REXO1, SMARCA1, NME4, ZMAT3, MRPL19, TMEM154, TIAM2, CPXM1, LAYN, CKAP2, PGM2L1, CTTNBP2NL, DUSP6, TYW1, DOCK1, NOTCH3, TFE3, OSTM1, LAMB3, THUMPD1, MYOF, TIAL1, PTPRR, GALNS, ATP10A, HSDL1, SERINC2, STAMBPL1, LOXL2, KRT19, SLC2A1, CDC42, TRPV2, NXPE3, WDR12, INIP, AUP1, CSMD2, TNS4, KCNAB2, RAB5C, IL1RN, ITGB4, SH3PXD2A, PCGF1, NF1, TMEM171, NAAA, SRSF4, MFSD2A, YTHDF1, UBE3A, SCNM1, GNAI2, RAB8B, CSGALNACT2, AIF1, PHLDA3, DACT1, SNIP1, CDCA2, RIN3, TMEM248, COL12A1, BIRC5, HMGN4, MAP7D1, COL6A2, RAB6A, SAMSN1, PSMA7, AFF4, TRAPPC10, MMS22L, KPNA3, OCIAD2, DDB1, F2R, LRP1, PSD3, CDKN2B, GPD2, PTMS, HGS, SMURF1, ROCK2, GALNT10, SLC17A5, MCM4, CLIC3, RXYLT1, ATP4A, USP39, INPP5K, SH3BGRL3, TNIP2, SLC25A13, HEBP2, MARVELD1, SEC23IP, TGFBR2, ESYT2, C5AR1, ELP5, SHC1, TSC22D3, TERF2, KIF13A, CERS2, RFTN1, COL11A1, PTGFRN, KLK6, SEC23A, VPS36, BTBD9, FXYD3, APOL6, SHCBP1, OTULIN, LY75, TPX2, TGFBI, RIC1, CDCP1, ADORA3, BCL10, COL15A1, SULF1, GPRC5A, CD38, PITPNM1, CEACAM5, TRIM29, RUNX2, ADAM19, C1QB, STRN, ZNF513, MAP3K8, WASHC5, MGAT2, SERPINE1, ADAM15, ITGA11, STK10, ACSL5, LYZ, PPM1G, SLC25A46, MED15, SRGN, TES, ARPC4, DEPDC1B, GPT2, ATXN2, RAI14, PSMF1, MN1, CRABP2, LTBP2, DHX16, NETO2, SEC24D, AIM2, SLC2A14, SLCO4A1, NUAK1, SDCBP, TTYH1, FCMR, CCR7, SGIP1, STMN1, ABTB2, EAF1, PRMT5, FN1, FCGR2B, PANK2, BACE1, APOL4, TCERG1, APOBEC3G, MPC2, ITGA4, PIK3R5, TMEM156, EMB, DAGLB, STYK1, TNFRSF11B, TP53RK, AMIGO2, GRB2, CD180, NELL2, DDX21, PPP2R5D, GTPBP1, WDR70, EVL, MGLL, CIMAP1B, DCAKD, KIAA1217, MMP19, CAST, NUP214, CAPN5, CAMK2D, STAM, MEX3B, STX10, TMC8, SFXN3, LTBP4, C3AR1, CHST11, MYD88, MRPL42, TTL, CAND1, TOP1, ARHGAP5, HTT, RAB22A, KIFBP, ITGB1, KLF16, SLC35B3, TM7SF3, RTCB, POSTN, DNASE2, ROR2, FMNL1, MACF1, EIF6, CKAP4, PIM2, BARD1, TGFB1I1, TMEM200A, ZNF638, AGPAT1, ANKRD11, LRP8, COL6A1, SDCBP2, OSBPL7, NHS, GREM1, MED14, LNPK, WWC3, BHLHE41, MTMR2, TNFSF13, RBFOX2, LYST, SLC7A5, COL6A3, CCNB2, MIEN1, PLIN3, TPRG1, ZNF341, KDELR3, CAPRIN1, LAMTOR5, PODN, SLA, MICAL2, COL16A1, IL4I1, XDH, STEAP2, PLA2G7, NME1, DCTPP1, C2, POGK, NFE2L2, MRPS5, ITGA3, COL5A2, SPAG5, CCNA2, FNBP1, DGKH, ASAH1, B3GALNT1, BAK1, THBS1, UBE2C, ALS2, EPHB4, PDLIM5, KCTD7, SREBF1, GLI2, CRIP2, ETS1, HMGXB4, AP3M1, SEPTIN3, TAP1, REST, RUSC1, AREG, TCF3, ENTREP3, MRPL17, LMNA, KIF23, PLA2R1, CD109, ABR, ADAM8, OGDH, RAB23, ERCC6, SRD5A1, COPA, HP1BP3, TLE3, R3HDM2, GABRP, GSN, ADAMTS2, MET, FERMT2, IFI6, TFPT, UBE2Q2, OPN3, ATAD2, UBE2I, LPCAT4, DSG1, ZNF217, TRIM27, RARRES1, PTK6, TRAPPC5, PLIN2, STK17B, RTL8A, KIF14, QTRT2, LMNB1, TMCC3, SLC30A4, MDFI, ZFAND6, SCAMP2, PSMA1, PCDH7, E2F4, PI4K2A, IDH3B, TPBG, DSN1, HSD11B1, CENPM, NIPA2, PRXL2B, GSK3A, GNB4, QKI, CD8A, MBOAT2, CDH3, SNX10, MTMR11, SCEL, RNF149, FAABTP, SCHIP1, PLSCR1, DPYSL3, SULF2, SGCD, TCF4, RNF24, TOMM34, TESK2, MUC4, SNRPD3, TARBP2, MARCKSL1, DMD, MINDY3, ACER3, ST6GAL1, E2F7, MLX, MIA, MBNL3, TNFSF15, ETHE1, GINS1, CD28, ARL13B, LY6E, STK26, GORASP1, TYROBP, CFAP97, HERC6, FAM110A, ATP6AP2, PCGF3, STRN3, ATP6V1B2, RAD1, GSG1L, STK39, AP1S2, SEPTIN9, SRPK1, TGOLN2, COL3A1, NR1I2, SYTL2, ITGAM, MCM2, TAFA5, ANKFY1, FBN2, MAP3K7, GATA1, NLRC5, DDX49, SLC16A1, IQGAP3, CAPNS1, PDK1, CHN1, CAMK4, MDK, PCSK6, CTSD, CALM3, IGFBP5, SLC12A6, WNT5A, PFDN1, CAB39, HIP1, RAD18, KNL1, LHFPL2, GLA, RBM12, SRSF1, IDH3G, SLFN5, PTPRG, RTKN2, ARHGAP30, AQR, MAP1A, C1QC, CDH11, AKR1B1, ATL3, ARFGEF1, TMC5, TMPRSS3, SLAMF7, MPZL1, RAB8A, CDK2AP1, DRAP1, UNC5B, BSG, CELF2, ZEB2, HSPG2, IMMT, MFAP2, ZDHHC7, TNPO2, TTC39B, RENBP, MTMR10, SLC7A7, SLBP, CENPF, ST8SIA4, ITGB3, PABIR2, TMEM44, ITGAV, KLC1, ADAM12, COL7A1, ERF, MAT2B, NR2F2, MX1, COPZ2, BTBD10, GBP2, JAML, CDCA5, RHOA, NBN, HK2, SCYL1, UNC119, MAPRE2, BST2, DOCK2, PYGL, PI3, DOLPP1, PHLDA2, SGO2, PRSS22, PTPRE, KBTBD2, MYCBP2, P3H1, TGIF1, MAST2, GAL3ST4, CDS1, FZD1, RETREG2, IARS2, MMP9, PSMB8, ADGRG6, UBASH3B, TPRKB, AURKA, ZDHHC20, CASP7, ZNF597, MCMBP, MACROH2A1, PIP4P1, HLA-DMA, LGR5, BBS2, KAT6A, PRELID3B, RACGAP1, ZDHHC9, SEPTIN11, MPV17L2, DYRK2, CPNE8, RCOR1, LAT, MED28, TLK1, DTNBP1, FAM168B, EPB41L3, DNMT1, PPP1R16B, RNF145, CALD1, CEMIP, LAP3, IRAG1, CEBPD, CDHR2, CD48, SPG11, LAMB1, CIART, IDO1, HPS4, GRHL1, CHFR, ILRUN, ADAM28, ALG3, TRIR, CSF1R, CELSR1, CELF1, COMP, NLGN4X, THBS2, FYB1, B4GALT2, G6PD, ADA, DOCK9, DR1, LPAR1, PFKFB3, DCUN1D3, NSD3, SLC44A4, MYLK, TDG, HCST, OSBPL5, ATP8B2, RHBDF1, RAC2, PON2, CSF2RB, SDC1, DDX1, PEX1, HPN, WTAP, CAPN1, TTYH3, SRI, LRRC8A, CTSS, SPOCK1, BID, EPS8, AURKB, KIAA0930, MGAT3, PLXND1, HVCN1, CDC25B, KIF13B, LCK, RORA, PTGER2, HAPLN3, NIN, STK38, CHSY1, H1-3, PDE10A, PRRC2A, SBNO2, TSPAN3, EGLN3, SEMA7A, FEM1C, CPPED1, CAPN10, SDR16C5, CAPRIN2, TMEM185A, SSH1, PCDH18, CUL4A, CEP120, RNF135, PNMA1, IFNAR2, NINJ2, CNP, SLC6A14, USP12, EXOC5, SKAP2, PLXDC1, TNC, IL1R2, PPP2R5E, CD3E, PRR15, PLEC, LIPA, CDH6, ADH5, CIZ1, INF2, CAMK2N1, ITPR3, ATP1B3, NRAS, PER1, MYO9A, AXL, CD47, ARPC2, PARN, ABCA1, PLEKHG2, ADGRE2, XPO5, KLF7, GNA13, MICALL2, COL2A1, ARHGEF1, UBE2L6, ITGB2, CCDC71L, EIF2B2, PTPN6, GPR68, OSMR, NRP2, ITGA5, DTL, IRS1, DNASE1L1, PSTPIP2, MFSD11, TMT1B, FEZ2, ZNF800, LY9, LAMA3, P2RX1, PLOD2, RHBDL2, CD81, ANOS1, COPE, FAT1, PIEZO1, LST1, GALNT5, PTGS1, PPP2R3C, CD96, GFPT2, UBAP2L, OXCT1, TRIM14, PCSK7, YAP1, LGALS4, PTPN18, TSPAN1, NID2, CCNB1, AKNA, TM6SF1, GOLPH3, SERPINB5, COL14A1, WARS1, RIGI, SPN, SLC39A1, MRPS16, NTM, PAQR8, SEPTIN6, NUTF2, EFNB2, MYO19, NELFCD, USP6NL, ZNF304, PERP, WDR46, TBC1D2, CTNND1, SAP130, MALL, MAP3K4, SNX8, SLC25A24, HOPX, SLC75A1, CPEB2, AP1S3, HCK, KLF12, TMEM255A, SLC4A11, ROBO1, TRIM15, SUPT16H, CTSO, CD55, UQCR11, GPHA2, SMG5, IL12RB1, PTPRA, PHLDA1, TOP6BL, HJURP, NUDT3, SPART, AGMO, OAS2, ACAP2, TK1, PRELP, PTPN14, ATP6AP1, VAT1, LAMB2, HK1, ZBP1, LEMD3, LYN, FERMT1, PTPN9, EFNA5, C1QTNF3, FEM1B, STRA6, NCKAP1L, LAMC2, CPSF2, BUB3, SGPL1, HOXB6, MAPK14, IL21R, UBE2J1, SIRPG, APOBEC3D, CCSER2, ZNF23, RFLNA, EFHD2, KNTC1, IMPDH1, PRRG4, GET3, CLSTN1, IL10RA, GNG10, MYB, HDAC6, VAMP3, TNFSF11, STAT1, MYH11, ENOX2, CLTB, HPSE, U2AF2, SUN1, JPT1, APLP2, ACOT7, BCAS1, ADAM22, ABCC3, RUNX1, ZYX, MTCH1, SLC16A3, FANCA, GIPC1, SLC25A39, IGFL2, ATOSB, DDX39A, CD2, CKAP2L, PTHLH, VCAN, CXCL16, MFSD12, FIBP, CORO1A, IGSF6, ADGRF1, SLC17A9, SPOP, HEPH, MRGPRF, NABP1, PRKAR2A, PIP5K1C, CDK13, SEMA3A, PIP4K2A, KLF5, ARF4, MAGED2, DAPP1, HNRNPLL, SYNJ2, GPAT4, ARPC5, RUMY4, PFN1, CGN, RALY, HDGF, RPS6KA2, NAV1, SPINT1, TRIM25, CORO2A, EDNRA, OLFML2B, CR1, PAPPA, CUEDC1, CTHRC1, TRIO, ARF6, KCNN4, DTX3L, SLC38A1, MCM5, SPRED1, MEAK7, PARVA, EZH2, UBA6, SLC24A4, SOCS3, USP7, MELK, GPKOW, ADAMTS6, ECM1, MCM6, CCN4, LRCH1, TET2, GPR176, CLMP, VCF1, BAIAP2, TGFB1, PKM, NUSAP1, NCLN, MDFIC, SLC20A1, APBB1IP, CMTM3, SH3KBP1, CCDC68, CBLB, KIF18A, DUSP5, PTPN12, TSC22D2, UBE2D1, TMPRSS4, PSENEN, LRRC20, LRRC32, BMI1, CST2, MAP4K5, ABCC4, CSK, SLFN11, NUDT1, DOP1B, CAPG, BMAL2, LAMA4, KCTD5, CYP2S1, SLC35F5, IL15RA, EIF4ENIF1, C2CD5, COL17A1, MUC13, DCK, CCND3, SPOCK2, HERC4, GNS, COL5A1, FAR2, ZNF7, FUOM, SPIN1, PLAUR, GAS7, TBXAS1, NCAPH, STIL, CLDN11, ABLIM3, POU2AF1, ARHGAP9, RGS10, ZG16B, PLCD3, PARP3, GJB2, GET4, PYGB, RASA2, CEBPG, TNFRSF21, TRIM21, ABCA3, S1PR2, PPARD, ELF4, ACTG2, DKK3, TMBIM1, DIAPH2, PEX14, JUP, IFI30, TRIB2, EMP3, B2M, PLXNC1, WEE1, CNN3, MMP28, SEMA6B, KRT71, LIX1L, SERPINE2, PTPRJ, TRAM1, CD58, SLC36A1, PPP6R1, MISP, BTG3, TMEM59, LDLRAD4, OASL, CPZ, KRT16, RAB11A, TAGAP, UNC93B1, IGFBP3, ZNF101, TXNDC9, MXRA8, PPP4C, TGM2, CHST14, PEPD, VEGFC, GNA15, GSS, TMEM176B, MALT1, PM20D1, MEX3C, KDM6A, VRK3, CCL19, GMFB, TPP1, GALC, NOSIP, SKI, LAIR1, SPOCD1, STS, OTUD5, SPOPL, SIGLEC10, PTK2B, PTGIS, WDR77, IER5, MMP11, RDH10, PHIP, ZNF12, BUB1, IDI1, ARL4A, FAM20B, TRPM2, SLC9A2, FGR, PEDS1, KPNB1, CDKN3, EXPH5, S100P, PLPP2, YEATS2, VDR, KDSR, CMTM7, CD68, PTF1A, ANGPT2, CXCL5, STARD5, POLD1, UQCC1, COL1A2, STK38L, FBXW2, PML, RASA1, TRIM33, ECT2, TG, BASP1, SERGEF, MMP1, RELL1, PPP1CA, AGO3, EDIL3, PIGO, C1QTNF5, SYNJ1, TRAPPC8, DBN1, LIPG, SLC37A1, PLAU, ASB13, GMIP, DESI2, PLXNA3, USP32, ZFC3H1, PROS1, BAIAP2L2, PPP2R2A, IPPK, TSPAN15, ASAP2, CTNNAL1, DACT3, HOXB2, ACTR3, ERBB2, THEMIS2, AMPD3, CNNM4, DOCK10, LMCD1, DOCK5, HSPH1, CNRIP1, SCAF8, DHCR7, HLA-DRA, BAX, DEDD2, DMXL2, NOD1, COL1A1, ANXA6, FOXF2, MAOB, HNRNPF, MLKL, CYB5R2, AMFR, IRF4, CDK19, SLC24A3, TWF2, EIPR1, UGCG, PPIL4, PPP1R3B, RAB5IF, CD83, TNIP1, RFX3, CD6, ITGB7, TDO2, CNOT11, TNFRSF11A, MOXD1, PARVG, RHOG, TM6SF2, PHACTR2, FBRS, ZC3H12A, MTDH, NFKBIB, LTBP1, ADCY7, AKT1, KPNA1, PCDH1, SEMA4B, LOXL1, OSBPL10, PSME4, RASAL3, ANLN, EMILIN1, WDFY1, UBQLN2, RARG, MYO5A, RAN, FAM114A1, PRDM4, PPP3CA, CYB5R4, KPNA4, PALM2AKAP2, SEC14L2, ABI3, RASSF2, NEK2, SLC2A5, PFKP, SLK, VAV3, UBAC2, GBP5, CEP97, B3GNT3, CSTB, ACOT1, EHMT1, DNM2, ARHGAP15, FTSJ1, ARRB2, PACC1, MYADM, HNRNPL, SERPINH1, STOM, YWHAG, PUF60, TGFBR1, TDP1, HNRNPAB, NES, LGALS3BP, FMNL3, PIK3C2B, SYNC, OSBPL3, PSMD2, PARP12, ADGRA2, SLC9A9, INTS11, F3, UACA, MYBL2, INPP5D, CIT, MAGOHB, FBXL5, FAM120A, ATP6V1F, SLC43A3, DVL3, EPS8L3, LPIN2, TMEM119, SEMA4A, PLCB3, VASP, BCAR3, DDHD1, SEMA3C, PDPN, SLC38A6
Column: 41598_2017_3354_MOESM3_ESM.xls-2A-Unnamed_14
Caption: in total, 2,816 differentially spliced probe-sets, representing 1,354 protein-coding genes, were identified (Supplementary Table **S2A**)  Supplementary Table S2

Genes (841): FAM110A, PSMB8, KLF16, SEC23A, COL1A1, SOCS3, OSMR, GORASP1, TRIM15, DNMT1, SYTL2, FAR2, PPP3CA, SORBS3, NUTF2, TM7SF3, AMPD3, SLC36A1, MTMR10, CDCA5, SLAMF7, DCTPP1, ALG3, SAMSN1, SEMA3C, NABP1, STRA6, COPE, CEACAM5, SLA, UACA, FERMT2, COL5A2, TM6SF1, PTPRE, TMCC3, PLPP2, MX1, CAPG, MAOB, SAP130, ABCA1, IMMT, SLC2A1, MCM4, ADH5, TES, STRN3, C1QC, FAM114A1, DACT1, SLC25A13, TEX11, MN1, PSD3, UBE2L6, ATL3, MFSD12, OSBPL3, CDH3, TDO2, HMGXB4, ARF4, NFATC2IP, ZYX, GPR176, HGS, SLC24A3, FZD1, CTSO, TMEM176B, SRSF1, MAST2, B3GALNT1, LGALS3BP, CDK19, CD55, ZNF23, EFNA5, GBP5, SRI, SELENOT, LAMA3, FEM1C, SEPTIN6, ADGRA2, HJURP, NXPE3, FOXM1, SGIP1, ATOSB, ARFGEF1, ZG16B, NFAT5, GSG1L, ACTR3, COL12A1, NLRC5, DNM2, ANLN, MACF1, CAB39, BST2, CD28, APOL4, TGFB1I1, CSF2RB, NUF2, RAB6A, MMS22L, MED15, MYOF, DOCK9, LGALS4, MYD88, TMT1B, DR1, NUSAP1, MMP1, LAMA4, SREBF1, NES, MED14, CDCA7, OPN3, ENOX2, QKI, BACE1, RUNX1, STMN1, COL6A3, PTK2B, LPCAT4, PLEKHG2, CSGALNACT2, ARRB2, ARHGAP30, MDFIC, BASP1, CTSB, RBFOX2, ILRUN, GPRC5A, SPIN1, GNS, COMMD3-BMI1, PITPNM1, UQCC1, ATP10A, PTPN6, HK2, CD1C, ESYT2, BUB3, BBS2, SLC38A6, TCF4, SLC38A1, KCNN4, CELF1, AKR1B1, KCNAB2, COL5A1, MAP7D1, KDELR3, NSD3, PHACTR2, DVL3, NAV1, CSF1R, WEE1, NFE2L2, LMCD1, FEZ2, SACK1D, FCMR, STEAP2, REXO1, FAM120A, CORO2A, STAT1, PRRG4, FUOM, BCL10, ACAP2, SCAMP2, PLEC, DDB1, SEC24D, HTT, PANK2, NBN, CD83, SLBP, FBRS, HSPG2, KNL1, GPKOW, YAP1, ENDOD1, MALL, WNT5A, BID, SYNJ1, DMXL2, PEDS1-UBE2V1, KRT71, CDCP1, CNP, PLAU, JUP, SDC1, SFXN3, TRIB2, ITGB2, MTMR2, TESK2, HK1, PIP4P1, MRPS16, TOMM34, PDPN, ARPC2, HSD11B1, DDX21, RNF24, SLC17A9, CD3E, ADGRG6, CAPRIN2, TXNRD1, NCAPG, TTYH3, KLF7, CBLB, CMTM3, LCK, DEPDC1B, UBAC2, TNC, SKA3, CYB5R2, EFNB2, SLC16A3, CDCA2, KPNA1, CAPRIN1, UMAD1, EMILIN1, ABR, FHL2, AMIGO2, MARCKSL1, UBE2V1, GET4, PPP1CA, FOXF2, DKK3, LAMB1, CD27, SEC14L2, TNFSF12-TNFSF13, COL17A1, HEPH, ITPR3, RETREG2, ADAM8, CIART, PLXNC1, CXCL5, STRN, ZNF597, MMP9, ARF6, SERPINE2, LPAR1, VAMP3, LRRC32, EIPR1, MALT1, CCDC68, PLCB3, LIPA, UBE2J1, CUEDC1, TLK1, RAB5C, NT5DC2, PUF60, TOP1, HVCN1, EPSTI1, MRPS5, DMD, NELL2, DCHS1, BAX, LMNB1, GNA13, ABI3, PLXDC1, COMP, ROR2, ARHGEF1, ACOT2, TAP1, SDR16C5, HAPLN3, TAFA5, SLC44A4, MMP11, HNRNPAB, ITGA3, NFKBIB, PSMF1, TOP6BL, CDK2AP1, PPARD, CST2, AIM2, OTUD5, RTL8A, EZH2, SKAP2, GSS, HLA-DOA, PLXND1, AP1S3, SRGN, AXL, LY6E, COL1A2, ZNF341, EDNRA, CTHRC1, PARVA, LDLRAD4, UBASH3B, AURKA, BTBD10, EXOC5, LPIN2, HPN, PTF1A, SH3KBP1, PRELP, RUMY4, TAGLN, RALY, FANCA, VEGFC, CTSD, CIT, PIGO, TFPT, MICALL2, RHBDL2, IER5, HSDL1, ATP6AP1, ZNF101, PCSK7, CDC25B, MICAL2, AKT1, IL15RA, NIPA2, TPM2, IL21R, EMB, GLI2, ITGB4, SPINT1, ITGB7, CDKN3, SUN1, NHS, NR2F2, APH1A, ADAM15, SCYL1, LAMB2, NLGN4X, NID2, MYO9A, UNC119, NRAS, RASAL3, COL11A1, PROS1, TRPV2, ABCC3, GBP7, STX10, VILL, FEM1B, PHLDA3, SLC43A3, SEPTIN3, MAP3K8, TMPRSS4, LNPK, PFDN1, CKAP2, MAP1A, AUP1, ADAM19, PTK6, OSBPL10, SEPTIN11, COPZ2, SPN, DDX39A, SERINC2, CSK, EMP3, AMFR, MAP4K5, UQCR11, EIF2B2, TRPM2, DBN1, GATA1, SLC7A5, TRIO, SLC25A39, CAND1, MISP, SHC1, SEPTIN9, PFKFB3, CALM3, NME1, LYST, LST1, PFKP, MDK, LOXL1, CDC42, LTBP4, PRDM4, APLP2, MAT2B, CAMK2G, ZEB2, ADAM28, TBC1D2, CHST11, STK17B, LGR5, TGFBR1, FCGR2B, UBAP2L, WARS1, TYMP, LAMC2, MLX, STX16, HPS4, WTAP, EIF4ENIF1, HACE1, STS, LRP8, HLA-DRA, RAB11A, GALNT10, DCAKD, ANXA2, MLKL, SLC2A14, NEK2, TNFRSF10A, CPXM1, FTSJ1, ELP5, IL4I1, STK38, TNS4, UBE2Q2, PERP, VDR, ADAM12, RIGI, B2M, ITGB1BP1, MEX3B, ECT2, DNAJC25-GNG10, GNB4, ANXA6, NCAPH, DAGLB, DUSP6, DOCK5, TPRG1, USP32, AGPAT1, HP1BP3, RIN3, ZNF638, SPOP, SCEL, PCGF3, MFAP2, SLC4A11, EVL, TRAM1, KIF13B, ELF4, UNC93B1, DCUN1D3, IRAG1, TBXAS1, PIP4K2A, THEMIS2, PPP2R3C, CCDC71L, BSG, TMEM44, GRB2, NINJ2, SLC2A5, ADGRE2, IGFL2, TLE3, MAP3K4, CAPNS1, RGS10, RAN, USP7, STIL, HDAC6, HDGF, OAS3, SLC75A1, SERPINH1, MAGED2, C1QTNF5, NOSIP, CD302, MARVELD1, MYO18A, TMBIM1, RNF145, DPYSL3, MFSD2A, ACSL5, RASA2, TNFSF11, USP12, OAS2, SPART, TK1, VASH2, FMNL1, SLCO4A1, HEBP2, DAPP1, PTPN12, EPS8, CRABP2, OLFML2B, TYW1, MGAT2, MAP4K4, SERGEF, FBXW2, SELENOM, KRT19, TGM2, PCGF1, VCF1, PTGIS, PDE10A, PTGS1, UBE2I, PSMA7, CCNB2, UBQLN2, GALC, ATP4A, NOD1, PARN, ECM1, CD6, MYCBP2, AP3M1, CAPN1, AURKB, CERS2, LY75-CD302, INPP5D, CNNM4, INTS11, IL1RN, CCR7, USP39, DEDD2, IGFBP3, DHX16, CKAP4, TMEM59, CALD1, SEMA4A, TYROBP, TNFRSF21, CEP120, HOPX, ATP1B3, MMP19, BAK1, CNRIP1, CNN3, RAB23, CD96, PSME4, DSN1, GMIP, PDK1, HNRNPLL, PI4K2A, ZDHHC7, ITGAV, FBXL5, MTMR11, RELL1, PNMA1, ZNF7, CLINT1, SLC25A46, CTTNBP2NL, LOXL2, ARHGAP5, LAIR1, ITGB1, SSH1, CHN1, TMIGD3, FN1, NRP2, TGFBI, ACTG2, CD8A, RORA, KIF14, KNTC1, CAPN5, ITGA5, CD81, CPNE8, TNIP1, CELSR1, FCGR3A, KPNB1, MYO5A, IFI6, PI3, PABIR2, ATXN2, TCF3, KIAA0930, ACER3, PPP1R16B, LTBP1, FMNL3, CIZ1, TRIM29, EPB41L3, C1QTNF3, PSTPIP2, BCAS1, VPS36, PML, CFAP97, CTDSPL, SLC12A6, GNAI2, STARD5, TET2, SEMA6B, DNASE1L1, NUDT1, SEMA4B, PIEZO1, ZMAT3, PPM1G, AP1S2, PHLDA1, CORO1A, RPS6KA2, OASL, CDH11, WIPF1, SPOCK1, TPP1, SEMA7A, MCMBP, CHFR, PPP2R2A, GSN, CCND3, GAL3ST4, MEAK7, H1-3, YWHAG, CELF2, RUNX2, UBE2C, RIPK3, ROCK2, MYADM, ITGAM, SLFN11, TAGAP, PIK3R5, HNRNPF, GABRP, ARHGAP9, HSPH1, P3H1, TMEM248, ATP8B2, ST6GAL1, TPX2, HDGFL3, IFNAR2, SLC7A7, G6PD, RDH10, ARPC5, ADA, CEBPD, MFSD11, CLIC3, DOCK2, ASAH1, MAPK14, ARPC4-TTLL3, CHST14, GPD2, VAT1, HNRNPL, JAML, SNX10, CPNE1, TNPO2, FAABTP, PLCD3, VRK3, APOBEC3D, DYRK2, CCNA2, PER1, EXPH5, CLDN11, MIEN1, SRPK1, SERPINE1, PLAUR, JPT1, COL16A1, COL6A2, SCAF8, TIAL1, MACROH2A1, CRIP2, MYBL2, PRSS22, SULF1, LMNA, MGLL, TRIM14, PCDH7, POGK, MBNL3, CTSS, CASP7, PKM, SLC25A24, MUC4, AFF4, KLF5, IQGAP3, MXRA8, TMEM171, NCKAP1L, ZFAND6, NTM, CBFB, PLOD2, BMAL2, SULF2, LAYN, ERBB2, SDCBP, WDR46, TRAPPC8, B3GNT3, HERC4, CAST, SYNE2, SNX8, PTGER2, VPS16, LYN, EIF2B5, FXYD3, TARBP2, ANKRD11, SLC39A1, PLSCR1, PLA2G7, IL10RA, PFN1, TSPAN3, RAI14, PARP3, GMFB, FADD, MPV17L2, PPP2R5D, VASP, STK38L, C1QB, HCST, RAC2, TSC22D3, DESI2, RCE1, UNC5B, PCSK6, PRMT5, PHLDA2, INPP5K, PCDH1, CEMIP, DHCR7, NF1, GTPBP1, CUL4A
Column: 41598_2017_3354_MOESM3_ESM.xls-2A-Unnamed_24
Caption: in total, 2,816 differentially spliced probe-sets, representing 1,354 protein-coding genes, were identified (Supplementary Table **S2A**)  Supplementary Table S2

Paper: PMC5462735 (part 1 of 7)
